Paper: PMC9662689
Gene lists read by software from the paper's tables and supplementary files (Rummagene). Names were converted to human gene symbols, whatever the organism studied; row order is not kept.

Column: fgene-13-1045395.nxml--Gene_symbol
Caption: were identified by the Venn diagram (Figure 1 D), 22 DEGs were shown in **Table 2**  Gene symbol of 22 differentially expressed genesKIF5CPLP1RAD51BZMAT3TYMSNAV2CFLARPRKCHITGB4MPP5GPC4TNFSF10ADIRFEPAS1GATA2CALCRLABLIM1ABCA8PPARGSPTBN1TM4SF1DUSP1
Genes (22): ADIRF NAV2 GPC4 TYMS EPAS1 TM4SF1 PLP1 ZMAT3 ITGB4 RAD51B SPTBN1 DUSP1 ABCA8 PPARG KIF5C PRKCH GATA2 CALCRL ABLIM1 CFLAR TNFSF10 PALS1

Column: Table3.DOCX-0-SUPPLEMENTAL_TABLE_3_The_detailed_descriptions_of_m6A_regulators_3
Caption: Click here for additional data file
Genes (5): IGF2BP2 METTL3 YTHDC1 IGF2BP1 YTHDF1
